Paper: PMC4891818 (part 3 of 4)
Source: Rummagene, which extracts columns of genes from supplementary tables. Genes are given as human symbols even where the study used another organism, and not in the table's order.

Column: srep27114-s5.xls-TRIP6-symbol
Caption: Supplementary Table S4
Genes (536): STOML2, DAXX, TCP1, MTPAP, LARP4B, GPATCH4, SNRNP70, CSDE1, PARP1, DKC1, RPL14, LAMB3, ACTN1, RPL24, DHX36, UTRN, G3BP1, HNRNPCL1, EIF3B, DPF2, RUVBL2, SLC22A8, CCT2, DLG5, FARS2, QDPR, TUBB6, PPIA, DHX57, CAVIN2, GTF3C4, SMARCE1, RPS9, SNRPF, RPS7, PLEC, GNL2, EWSR1, DNAJA3, SET, MRPL49, PYGB, RBM7, RPS21, HSPA8, LIMD1, DNAJB11, EIF3L, KRT75, DDX5, CCAR1, RPL13, ARID1B, RPS23, VIM, IGF2BP3, MRPS25, RPL28, DDX21, P4HB, DNAJC9, FAM120B, AGL, RPL37A, RTCB, SSB, LACTB, LARP1, RPL6, PABIR2, KRT2, KRT1, KIF14, ATP5F1C, EIF3A, TAGLN2, CLTCL1, SERBP1, AHNAK2, SRSF10, RBM42, PYM1, RFC2, HNRNPDL, PDLIM5, SRSF3, SRSF1, DLAT, PURA, CARM1, PTBP1, DDX31, ACTBL2, EIF2AK2, DDX3X, SRP14, HNRNPA2B1, AGO1, FASN, RPS8, RPL15, EIF2S3, SRSF6, MIB2, KRT7, RPS13, CDKN2AIP, FAM120A, BCCIP, HNRNPF, UPF3B, ZC3HAV1, RPL23, PABPN1, RPS17, YARS2, P4HA1, SRSF5, GTPBP4, TJP2, MRPS27, SRSF7, AHNAK, FLNB, NCBP3, RPL10, RPL10L, PTPN6, SEC23A, ILF3, FAU, SSBP1, ATP5PO, HNRNPC, AP1B1, NMT1, CAPNS1, DARS1, SRSF2, TRMT1L, RABGEF1, TFAM, CAPRIN1, RBM39, SDHB, CSNK1A1L, NUFIP2, ANK3, NXF1, YAP1, G3BP2, SNRPD1, RPLP0, JUP, MTREX, THADA, SNRPG, SF3B3, ACTA2, HNRNPU, SNRPD2, SF3B6, HNRNPD, LARP1B, HNRNPH1, PRRC2B, MYBBP1A, ASCC3, DDX53, PRDX4, ALYREF, RPLP1, RABEP1, HNRNPL, NIFK, GNL3, IGF2BP2, PPP2R3A, NSUN2, ERC1, HNRNPA3, DHX29, DHX30, PPP1R15A, KPNA1, CDC5L, GRWD1, ALDOA, SNRPC, NINL, TJP1, PUF60, NUCLEOLIN, KRT71, HSPH1, UPF1, SART3, TIA1, SLC25A5, EIF3I, H1-5, RPS6, SF3B4, PSMC5, DDX17, KLHDC10, SNRPA, ATP5F1A, PTCD3, PAN3, ELOA, RPL36, DTNB, RBMXL2, C8orf33, YWHAE, CTTN, VRK2, RBM10, DDX1, EIF4A3, RPL9, PURB, BAG3, PKM, EEF1D, DYNC1H1, CIRBP, RPS15, EIF2S1, DSP, PRMT5, AP2A1, NCBP2, LPP, CAVIN1, TNRC6B, PRDX1, MSI2, P3H1, YWHAG, LGALS1, KRT6B, ITCH, RPS20, PSMD3, FXR2, CAPZB, CAD, EEF1B2, TBC1D10B, SDHA, TTN, GIPC1, XRCC5, RPS3, HNRNPR, RCN2, SNRPB, LSM12, RPL8, RPL7A, AGO3, TRIP6, PSMA2, AP2A2, SRRT, SFN, TOP1, PRKAA1, RPS24, STRBP, AP2M1, HNRNPM, MACF1, KRT5, CCSER2, GRPEL1, RSL1D1, DDX50, NPM1, RBMS2, HSPB1, BYSL, HSPA9, HSP90AB1, MAGI1, RBM28, RPS15A, MRPL11, TFG, GAPDH, HNRNPAB, PNPT1, TNRC6A, KRT6C, RPL19, FMR1, NAP1L1, CPNE8, CCT7, DDX6, RPL3, TLN1, UGGT1, HSP90AA1, CCT3, NRK, RUVBL1, HSPA4, CAPN2, TUBB, BAG4, SEC24A, RPL7L1, RPLP2, PPP1CC, PKLR, TRA2B, IFI16, ACLY, PLRG1, UBAP2, LUC7L3, GSTP1, SFPQ, RPN1, TRA2A, YTHDF1, RPS3A, SF3B2, CLTC, YBX1, MRPS28, PPP2R1A, PRPF19, RPL27, YWHAB, ATP5F1B, RPL10A, TARDBP, NAT10, LUC7L2, RNPS1, C1QBP, RPL35, DAP3, PPP2CA, MRPS5, FXR1, RNMT, TRIM21, SRSF4, EIF3K, XRN2, SEC24B, HSPA1L, HADHA, HNRNPA0, GMPPA, ACTB, CRTAP, EIF4G1, TIAL1, RPL22, RPL23A, TSLIG3A, AIFM1, CHLSN, ILF2, RPS19, RPL35A, RPL11, RPL27A, EPRS1, UBAP2L, RTCA, RACK1, ELAVL1, MARK2, AP2B1, PRRC2A, HSPA4L, RPL13A, TSR1, VCL, USP7, KIAA1671, PCMT1, IQGAP1, EIF3D, DAZAP1, RPL4, KHSRP, KHDRBS1, KRT10, PRKRA, RPL12, MYH9, XRCC6, LARS1, TUFM, SND1, SMARCC2, POP1, SERPINB12, MRPS23, TRIP12, MTDH, TUBB1, FBXO3, RPS25, SNRPE, HNRNPK, HNRNPA1, DNAJC10, EIF2S2, SNRPD3, LGALS3BP, MVP, SCRIB, PARP4, PABPC4, CDS1, FUS, RPS5, SLC25A6, APOBEC3C, DRG1, RPL26L1, EIF3E, KRT14, PPIB, P3H2, RBMS1, RPS2, TAF15, FLNA, MATR3, PRDX2, PRMT1, PDIA6, PTPRF, ZGPAT, VCP, ASPH, APOBEC3D, RPL30, SNTB2, MRPS9, EEF1A1, SYNE1, TXN, MAPK1, RPS14, HSPD1, RPL36AL, WDR82, RARS1, FBXO21, SRPK1, P4HA2, KRT9, TUBA4A, KPNA4, LYAR, SEC23B, MTA2, PLOD1, RPL18A, KRT13, STRAP, CAPZA1, MYH11, RPL5, CCT5, AIMP2, EIF5B, ACTL6A, ANXA2, RPS4X, UBA2, KRT27, P3H4, DHX9, HNRNPUL2, RBM3, U2AF2, CDK9, AGO2, USP10, EEF1A2, H1-2, AJUBA, BRIX1, GTF3C3, RTRAF, HSPA5, SNX9, AAK1, NCBP1, MARK3, RAD50, YWHAZ, RRBP1, ELAVL2, RPS16, EPS8L2, RPL38, CTNNB1, ARID1A, DHX15, RPL31, H2BC21, PCBP2, PCBP1, KRT8, HSPA6, YBX3, SMARCA4, FRG1, TUBA1C, HNRNPUL1, ENO2, RPS10, RPL18, UQCRC1, ZCCHC8, TUBB4B, STAU1, POLDIP2, SYNCRIP, MOV10, HNRNPH3, PABPC1, F8

Column: srep27114-s5.xls-CDK1-symbol
Caption: Supplementary Table S4
Genes (561): ATP2A1, CDS1, MRPS22, EEF1A1, LUC7L, STRBP, AGO2, RBMS1, PCBP2, LMNA, SNRPE, TCP1, SEC14L4, TSLIG3A, MOV10, PFKL, LUC7L3, TOP1, EIF3B, P4HA1, SART3, HSPD1, JUP, SPTAN1, TNRC6B, MYH9, SLC25A6, RPS8, SDHA, EIF3M, USP10, PKMYT1, SRA1, TRMT1L, DDX6, LYAR, PLEC, RBMS2, SMARCC1, RRBP1, RPS7, KRT14, HNRNPA1, ASCC3, SQOR, RPS17, PWP1, MRPS31, CLTC, RBM28, MORC3, AHNAK, LARP1, RPL3, H1-10, TJP1, GTPBP4, RPS23, PRPF19, KRT6A, YTHDF3, SKP2, KIAA1217, RPL11, NUDT21, AP2A1, SF3A3, MYBBP1A, UQCRC2, PNPT1, CCT6A, H1-2, DLD, TARDBP, MRPL11, EIF2S3, MRPL44, XRCC6, FXR1, SOX15, KLHL38, TMEM165, SRSF3, SMARCC2, PABPC4, ADAR, EXOSC3, C1QBP, SRSF1, SRSF9, HNRNPDL, TUBB3, ANXA2, SNRPA, RPS27, TTN, CPNE2, SLC25A13, MATR3, G3BP2, TIA1, DEK, HNRNPAB, HSPA6, IQGAP1, RPLP2, SNRPD1, IFI16, DKC1, RPS15A, HSP90AB1, RPL36AL, RPL10A, SRSF5, SLC25A11, RPL27, RPS28, YWHAE, NIFK, HSP90AA1, IGF2BP3, NSUN2, HNRNPK, SNRPB, KRT10, DDX41, HSP90B1, SLC7A5, ZNF638, CDKN1C, RPL27A, RPS25, POP7, RPL15, SYNCRIP, YTHDF2, QDPR, SLC25A5, DNAJC9, C1orf35, DNAJA2, RPL23, ELAVL2, H1-5, EIF2S2, MAP7D1, DAP3, CDK15, EIF4A3, FLNB, TIMM50, HSPA2, ATP5F1A, ARHGEF2, CAPN2, LSM12, CCDC18, SLC25A1, PRDX1, EWSR1, DGKA, PURA, UPF1, RHOT2, PTDSS1, COPA, XRN2, TRMT6, CCT3, CLTCL1, RPS21, ILF2, DDX18, FAM120A, KRT6C, SF3B1, UBA1, KPNB1, TRA2B, ATP5F1B, ALDOC, CKAP4, DNAJA1, RPL18A, ESRP1, YWHAZ, SMARCA5, CPNE7, TUBA4A, CDK1, CAPRIN1, SUCLG2, EEF1A2, RRP8, CAVIN2, YBX1, PYM1, SNRPC, TUBB6, DDX5, HNRNPR, SEC23A, CDC37, NOP58, PRMT1, PRKRA, TBL2, NCLN, RUVBL1, PSMC1, DHX36, HNRNPF, LIG3, PARP4, RPL24, SNRPD3, PFKP, EIF2S1, NUFIP2, ELAVL1, DNAJC10, EBNA1BP2, GAPDH, TSR1, NAT10, RPL10L, CKS2, DIMT1, GNL3, FUS, RPL35, SNX9, SLC25A4, GCN1, EIF5A, XRCC5, RPL9, EXOSC10, DNAJB11, ATP1A1, RPS5, EIF3A, PPP1R15A, CCT2, TBC1D10B, DDX17, G3BP1, NCBP3, LBR, TRIM25, ITGB4, STRAP, SF1, LARP4B, DSP, IGF2BP2, TBC1D9B, DDX1, HNRNPL, EXOSC2, GSTP1, RPL5, ATP5PO, SF3B6, TRIM21, NONO, ATP5PD, MPHOSPH10, HNRNPA0, HSPA9, EIF5B, NUCLEOLIN, ZZEF1, CCNO, RNPS1, H2BC21, KRT76, ASPH, RPS3A, APOBEC3C, HSPA8, SNRPF, SLC1A5, RBM6, RPL35A, TRIM29, KRT71, HNRNPA3, TUBB1, ILF3, RPS24, LRPPRC, FXR2, DDX21, HNRNPH1, GEMIN5, CCNK, ASCC2, DHX29, TFAM, RPLP0, HNRNPD, PUF60, MRPS28, RANBP9, RPS2, HNRNPC, H2AC1, EPRS1, MSI2, RPL38, STAU1, SRPK1, PKM, NEMF, ERI1, CKS1B, RDX, LMNB1, SRRT, ACTA2, AP2B1, LARP4, MTDH, RPS10, CPSF6, TEX10, ARF1, DDX31, PYGB, KHSRP, RBFOX2, EIF2AK2, MGST3, HSPB1, SRSF2, KRT6B, PCMT1, GNL2, SRP14, SRSF7, KRT2, AP1B1, RPS16, LAMA3, TOB1, DAZAP1, ARID1A, PAIP2, KRT1, ANXA1, CTTN, RPL13, KRT7, FARS2, YWHAG, RPL28, RBBP4, NPM1, ABCF1, RPL13A, RPL8, HNRNPUL1, RCN2, GRSF1, SLC25A3, RPL18, SMARCA4, CCNB1, WEE1, PPIB, EIF3D, CIRBP, RTCB, RPS6, RPL14, ATP2A2, SRSF4, ARF4, UBAP2L, MRPS18B, ACTL6A, SEC24B, DHX30, CDK3, PARP1, HSPA5, SERBP1, UGGT1, RPS15, KARS1, HP1BP3, RPL26L1, ATP1A2, CAD, EIF3F, SERPINH1, AP2M1, SFPQ, RSL1D1, RPL36, SNRPD2, GRWD1, CDKN1A, OCRL, PRPF39, TRAK2, EXOSC7, HNRNPH3, ATP5F1C, CDK4, HNRNPU, KLHL12, BSG, CCNA2, SNRNP70, DHX15, PLEKHG3, RPL19, TUBA4B, ELOC, MRPL41, CCT7, MRPL39, AMPD1, PDIA6, CAVIN1, DND1, TSLIG3B, TUBA1C, DHX57, MRPS21, LAMC2, NDUFS2, TUBB4B, RBM10, NMT2, DHX9, NCBP1, EML3, PABPC1, CCNA1, KRT75, AP2A2, RPL30, FASN, RPS9, NCBP2, EIF4G1, EIF3H, TFG, CUL1, POP1, U2AF2, TXN, SF3B3, YBX3, GTF3C2, EIF3G, RPL37A, BRIX1, RACK1, MRPL46, PDHB, RTRAF, BAG4, RPL12, RPS20, KYAT3, HNRNPA2B1, CRY1, AGO1, RPL22, USP15, SEC24A, MRPL47, RUVBL2, AGO3, FN3KRP, PCBP1, ACTBL2, MACF1, U2SURP, RNMT, PCNA, PPP2CA, SSR4, ATXN2L, HNRNPUL2, DDX3X, TEP1, SSB, RPS13, SSR1, PPIA, TOE1, EIF3L, ACTB, RPLP1, PLOD1, HSPH1, VCL, DYNC1H1, SRRM2, TUBB2A, NOP53, NOP16, LGALS3BP, LUC7L2, RPL4, WDR6, CCT8, PSMC3, NQO2, RBM39, ALYREF, BAG2, RPL31, TAF15, RPL23A, SF3B4, RPS19, DPF2, CDKN1B, DOCK7, ZC3HAV1, TIAL1, CDC5L, SPATA9, AIMP2, CCT5, RPS11, KRT5, IARS1, CCNB2, KRT16, RBM3, PSMD12, PTBP1, RPL6, DICER1, AIFM1, TUBB, SKP1, OBI1, MVP, AGL, RPS3, HSPA1L, RPL7A, FMR1, HSPA4, TUFM, MRPL49, SNRPG, HNRNPM, RPS14, RARS1, STAU2, RPS4X, KRT9

Column: srep27114-s5.xls-PRKCH-symbol
Caption: Supplementary Table S4
Genes (320): SNRPD1, EPPK1, PABPC1, TARDBP, DDX6, HSP90AB1, DPF2, KRT16, GBE1, MVP, XRCC5, RPS4X, DAP3, RUVBL2, HNRNPA2B1, PRKCE, PFKP, KRT10, RPLP0, PURB, RPS2, LAMA3, TRIM29, HNRNPH1, HNRNPF, RPL12, TUBB4B, TXN, STAU1, KRT6B, AGO1, RPS9, HNRNPM, EEF1A1, ATXN2, RPS16, SYNCRIP, H1-10, RPLP1, SLC25A6, USP9X, RPS3A, HNRNPA1, RPL13, RPL11, LGALS1, RPL8, RPS18, TUBA4A, COQ8B, TIA1, RPS8, HNRNPR, SFPQ, RPL35A, DSG1, RPL38, HSPA4, UBAP2L, HNRNPUL1, PDIA6, DNAJC10, HNRNPA0, RPS10, IGF2BP2, FXR2, PUF60, CCT5, AHCY, TTN, ILF2, RTRAF, ANXA2, YAE1, PCBD1, RPL27, QDPR, SRP14, PDXK, RPS3, HSPA8, HSP90AA1, YWHAG, RPL24, TOP1, RPL5, BLMH, RPL4, RPL26L1, KRT13, KRT14, RPL13A, RPL15, DHX30, CLTCL1, ALYREF, HNRNPUL2, AGO3, YBX3, GSTP1, ACTB, ATP5F1A, DDX5, MRPL4, TAF15, SRPK1, RTCB, STRAP, RPS23, IGF2BP1, SNRPB, LYAR, PABPN1, CCT8, SRSF1, ELAVL1, RPS7, TFAM, SEC23A, HNRNPL, SRSF7, SNRPE, LUC7L3, SNRPG, DSP, TIAL1, HSPA5, UGGT1, ACTBL2, TTK, HNRNPCL1, HSP90B1, EIF2S3, H1-2, ATP5F1B, FXR1, FLNA, SDHB, HSPB1, TCP1, PARP1, LAMC2, VWA8, SERPINB5, CAPRIN1, G3BP1, DDX21, KRT5, RPL9, MRPS35, PRRC2C, MUC16, DHX36, RPS17, HSPA1L, CAVIN2, PSMA7, PLEC, RPL18, PCDH7, RPL36, RPL23, RPS15, MCCC2, RPS5, RPL10A, DNAJA3, FN1, GRWD1, CLTC, BAG4, LARP1, ANXA1, PRDX1, TRMT1L, RPL17, HSPA9, RPS6, RPS24, ATP5F1C, SNRPD3, CAVIN1, RPL6, HSPG2, KRT76, SNRPC, PPIA, EIF3A, PURA, CDKN1A, RPS27, SEC24C, PRKCH, RPS25, NSUN2, SEC16A, SLC25A5, PKM, KRT6C, SDHA, HNRNPDL, ARHGEF2, G3BP2, HNRNPAB, TRA2A, SSBP1, PRDX2, PAIP2, IGF2BP3, EPRS1, TEP1, TRA2B, KRT9, LSM12, DAZAP1, RBMS1, RPL3, TUT4, SMARCC2, SNRNP70, C3, SNRPA, RPL30, AHNAK, BAG2, XRCC6, HNRNPH3, HNRNPU, FAM120A, MRPS22, NPM1, YBX1, EWSR1, SMARCA4, MYO1C, FUS, SNRPD2, CIRBP, SNRPF, EIF2S1, ACTN1, RPS13, PLS3, TSLIG3A, MRPS10, IQGAP1, RPL19, NUCLEOLIN, SKP1, DNAH7, ATP1A2, FLG2, RPL14, TFG, TUBB, CAD, RPS19, RPS15A, KRT2, PTBP1, C1QBP, KRT75, PRDX3, MRPS28, ZC3HAV1, UPF1, STRBP, HNRNPK, EIF2S2, DDX3X, HNRNPA3, SUPV3L1, HNRNPC, PABPC4, DHX9, CKAP4, YWHAZ, RPLP2, AP2B1, DDX17, KRT1, MYO1A, TUBA1C, RPL7A, KRT6A, NOP16, EIF3I, HSPD1, LGALS3BP, LAMB3, ASPH, RPL22, RRBP1, RPL10L, TUBB1, NCBP2, CCT2, EIF4A3, EEF1A2, AGO2, PTPN6, TNRC6B, RPL23A, PARP4, HNRNPD, NCBP1, KRT71, NUFIP2, ILF3, H1-5, MATR3, DDX1, CEP78, MOV10, SRSF3, PPP2CA, RPL31, RPL37A, KIAA1217, RPS14

Column: srep27114-s5.xls-MARK2-symbol
Caption: Supplementary Table S4
Genes (401): REEP3, PPP2R5E, DCD, PHF6, RPL8, HNRNPA0, DDX52, H1-2, DDX47, LSM12, HNRNPR, RPL22, FAM120A, TUBB4B, LAMA3, RPL24, KRT10, ILF3, SMARCA5, CSDE1, RPS8, PLEC, PRKCI, HNRNPC, KRT14, EIF2AK2, GNL3, HNRNPUL1, TRIP12, KRT5, RTCA, PURB, IGF2BP2, ATXN2L, PTBP1, RPL5, SRSF2, NEK8, PPP2R1A, C8orf33, LAMB3, VCP, PPP2CA, NIFK, RPL10A, DDX3X, HSPH1, MYO1B, ABCF1, HRNR, UPF1, FXR1, LGALS3BP, DDX5, DDX1, IGF2BP3, REEP4, HNRNPH3, DNAJC10, RPL27, YBX1, CDC5L, RTCB, RPL4, RPL6, SF3B2, ZCCHC8, WDR6, IGF2BP1, ZFP36L2, RRS1, AP1B1, STRAP, CEP170, MRPS23, RPL30, LAMA5, EXOSC9, MVP, LSM14B, RACGAP1, RPL9, CAVIN2, DAP3, GRWD1, RPL7A, HNRNPA3, SART3, KIF13B, MRPS21, RPL23A, YWHAE, TOP1, RPN1, YTHDC2, LAMC2, RPS23, PKM, PNPLA6, PURA, KARS1, RBMXL2, EIF3D, PPP2R2A, CSTA, ELAVL1, RPS17, PABPC4, PUF60, BAG2, PPP1CC, EIF2S3, IARS1, YWHAB, MGST3, ACTA2, KRT2, TJP1, KRT9, HSP90AB1, KRT75, H1-1, RPS13, ERCC6, ZC3HAV1, HSPA8, ADAR, CDC42BPA, RBM4, GEMIN5, MTCL1, RPL15, HNRNPK, MAP7D1, RPLP1, RPL37A, RPL31, RPL27A, NCBP1, QDPR, HNRNPF, LARP4B, KRT16, SLC25A5, MRPS27, RPL14, S100A9, LRRC59, DHX36, EBNA1BP2, H2BC21, DNAJC9, RPS16, RPL18, ATAD3A, HNRNPA1, SLC25A43, NUCLEOLIN, NPM1, RPS15A, RTRAF, RPL28, TRIM28, TNRC6A, UQCRC2, MARK2, RPL13A, HNRNPM, HSP90AA1, RPS5, RPS27, MRPL22, RBM28, AGO1, PAK1IP1, TFAM, CAVIN1, RACK1, C1QBP, PRDX1, G3BP1, SRSF3, TUBB, MTDH, MACF1, RCN2, CAD, EXOSC10, YWHAZ, DDX60, MATR3, GNL2, RPS19, MRPL15, TSR1, CAPZA1, GRSF1, NAP1L1, POP1, ATP5F1A, FXR2, HSPA1L, HNRNPCL1, TTN, CCDC80, TUBA4A, ALB, DDX18, GTF3C1, MRPS18B, APOBEC3D, MOV10, RPL36AL, DSP, TRMT61A, RPS11, HSPD1, CAPRIN1, MYO1A, CEP85L, SRP14, FLII, KIF1C, LUC7L2, IQGAP1, DIMT1, TAF15, RRP8, HSPA9, RPS3, NUFIP2, DHX57, H1-5, KRT1, RPL10L, UTP14A, MRPS9, MYBBP1A, SACK1D, RAB11FIP2, RBMS2, RBBP4, AGO2, NSUN2, HNRNPD, MARK3, RPS6, CKAP4, MKI67, RPS10, DDB1, HSPA5, MARK1, G3BP2, ANXA2, TBL2, RPL19, XRCC5, SFN, RPL26L1, NOP16, CAPZB, RPL13, HMMR, POLR2E, HNRNPH1, GTPBP4, RPS3A, KRT78, DHX15, SEC16A, PRPF19, PRRC2C, USP10, PLRG1, YWHAQ, HNRNPAB, MTREX, XRCC6, WDR5, MCTP2, YWHAG, RFC1, RPS24, CHLSN, MYO5A, LAMC1, TFG, SRPK1, ELOA, SPATS2, RPS15, STATH, RPS4X, DDX55, ILF2, AP2A2, SQSTM1, KIAA1217, RPL18A, MRPL23, RPS25, IFI16, RPS7, ARHGEF2, LRRC47, SYNCRIP, DDX17, RPS2, TRA2B, HNRNPA2B1, RSBN1, TUBB1, RPLP2, KIF2A, RPS14, LYAR, TUFM, RPL10, HNRNPU, GPATCH4, RPL36, GTF3C3, TSLIG3A, ATAD3B, KRT13, PYM1, PABPC1, STAU1, RPL23, FUS, PLOD1, TUBA1C, RRBP1, YBX3, AKAP13, MAST2, NUSAP1, KRT71, KRT6C, PTCD3, WDR77, RPS9, DLG5, RUVBL1, DHX9, DAZAP1, VCL, MRPL49, PTPN14, CPSF1, CPSF6, RPLP0, BRIX1, EIF2S1, RPS27L, MAP3K20, PRKRA, ACTB, TCP1, NOP56, YWHAH, SRSF7, RPL35A, RAE1, ACTBL2, LARP1, TRMT6, MRPS5, DDX21, ANKZF1, ASPH, EEF1A1, RPL3, RPL11, AGO3, SF3B3, MTCL2, TRMT1L, EEF1A2, ALYREF, THRAP3, ASCC3, DNAJC13, YME1L1, DHX30, DDX6, PWP1, AP2B1, MYO1C, DST, MRPS31, MRPS22, GNL3L, CHTOP, RPS20, DDX56, RPL38, RPL12, RFC2, PRSS3

Column: srep27114-s5.xls-STK11-symbol
Caption: Supplementary Table S4
Genes (447): ZNF638, RPS6, ZC3HAV1, POP1, SRSF7, RTRAF, ATP1A2, TNRC6B, MYO1B, HNRNPM, LAMC2, PRMT5, DNAJB11, DDX5, HRNR, ACTB, TUBA4A, RPL15, FXR1, LACTB, FLNB, HSP90B1, RPS28, HNRNPR, KRT10, ACADM, NSUN2, TRA2B, ILF2, SRSF5, RACK1, GNL3, RPL26L1, TNN, PABPC1, HSPA5, CTNNA3, CCT6A, UPF1, PRRC2C, CAB39L, AP1B1, ACTA2, RPL8, DNAJC9, PNPT1, SRRM2, LAMA3, CAB39, TUBA1C, TIAL1, CIRBP, RPL38, TUBB4B, YWHAZ, TTYH1, ATXN2, LGALS3BP, ZZEF1, ATP1A1, PLEC, SCARB1, EIF2S3, TSLIG3A, PABPN1, POLR2E, ARHGEF2, DDX3X, DHX15, TFG, KIF1B, CCT3, YWHAH, MTREX, AGO1, VCP, KRT75, SLC25A13, HSP90AB1, SRSF3, HNRNPA1, RPS21, STRBP, XPOT, PARP1, FKBP5, RPS24, AGO3, SRRT, CAVIN1, RFC2, RPLP1, EEF1G, HNRNPUL1, ATP5F1B, ALYREF, KRT71, LARP1, TRA2A, TRIM40, HNRNPDL, PPP2R2A, RPS16, PKP2, NOP16, RBBP4, SCAMP3, SRSF1, PCDH15, DCD, AMPD1, MTDH, DHX30, HNRNPA2B1, HNRNPU, KRT5, RPL28, HSPH1, RPS10, MARK2, RCN2, ACTL6A, CCT8, MARK1, ANXA2, YBX1, RPL30, TUBB6, RRBP1, USP9X, TMX3, EIF3F, CDH3, ELAVL2, IPO7, HSP90AA1, DAZAP1, RTCB, CAPRIN1, HNRNPH1, FUS, RUVBL1, SPANXN4, CIAO1, RPL36, HSPA1L, PUF60, MGST3, RPS20, RPL10L, CAVIN2, ATP5F1A, CDKN2AIP, RPS4X, PRDX1, SLC25A1, RPL5, KRT13, PPP2R1A, H1-2, PRKRA, SLC25A3, SSB, SLC25A5, NPM1, ELAVL1, SNRPC, LSM12, COPS8, TRIM28, PARP4, TUT4, MARK4, YWHAE, TSLIG3B, SLC25A4, SNRPD1, GIPR, CAD, DSG1, PITRM1, KRT76, RANBP6, HSPA4L, RPL19, TOP1, TUFM, PRKCH, CSDE1, EIF2S1, MATR3, RPS17, COPA, RPS15A, SEC16A, XRN2, MSI2, AP2A1, HNRNPD, RPL27, STRAP, NONO, KPNB1, MARK3, NCBP1, DPP3, NMT1, RPL31, MRPS9, RUVBL2, TEP1, HSPA9, RPL12, BAG2, DDX21, HSPB1, TXN, QDPR, RPL24, LUC7L3, ATP5MF, RPL18, RPS3, KLK14, KRT1, EEF1A2, NOP58, RBM39, RPL23, XRCC5, JUP, DSP, DAP3, PURA, RPL10A, XRCC6, HNRNPUL2, SFXN1, SNRNP70, NUFIP2, ACSL1, ARF1, KRT6B, VRK1, RPL37A, RTCA, AIFM1, PSMB3, SRP14, SNRPF, VDAC2, PLOD1, KRT9, ITGB4, GPATCH4, SRSF6, SERBP1, DDX6, PKM, RPS25, RPL27A, COPS4, TAF15, FAM120A, CCT2, STRADA, IGF2BP2, SFPQ, EIF2AK2, NCBP2, IPO5, RPAP3, RPL13A, CLTC, LARP4B, MRPS35, NAP1L1, KIAA1217, ASPH, SLC25A11, KRT14, DNAJA3, SRPK1, G3BP2, MRPL12, SLC1A5, CAV1, C1QBP, RPL35A, SSBP1, MRPS22, NAGK, CDC5L, TUBB3, CPNE2, STOM, IGF2BP3, PABPC4, IQGAP1, SNRPD3, HNRNPF, TUBB2A, HNRNPC, CPNE7, RPL7A, RCN1, RPS11, KRT6C, RPL4, ALB, COPS3, RPS14, MYBBP1A, COPS2, FAU, APBB1, RPS3A, COPS5, RPS23, CDC37, HADHA, CCT5, SART3, PYM1, GRWD1, STAU1, RPS15, DDX1, MCM7, RPL11, RPL13, PFDN2, URI1, PRKDC, KRT2, PDHB, KRT6A, UNC45A, RPL14, TCP1, R3HCC1L, SQOR, TRAK2, PFKP, MTHFD2, RPS7, DDX4, HNRNPK, RPS13, CCT7, LYAR, RPS2, DHX36, FLNA, SNRPG, PRPF19, ASCL1, RPS19, RPLP0, HADHB, DDX17, C3AR1, NUCLEOLIN, ATP5F1C, TUBB, RPL23A, DHX9, AP2B1, MVP, ILF3, CEMIP, TIMM50, SNRPB, EIF3B, SLC25A6, RPLP2, RPS9, DNAJC10, RPL6, HNRNPA3, TIA1, GSTP1, EEF1A1, RPL3, HNRNPH3, TRIP6, DDB1, SRSF10, CSTA, MRPS21, TTN, TGM3, MGST1, SF3B3, RPL9, HNRNPAB, IFI16, EWSR1, SYNCRIP, SEC23A, TUBB1, ELOA, SLC38A2, HNRNPCL1, ABCF1, RPS8, MOV10, HSPA8, HSPD1, SNRPA, LGALS1, PCBP2, H2BC21, KRT16, PTBP1, H1-10, HSPA4, UQCRC2, HDC, STRADB, HNRNPA0, YWHAG, DNAJA2, G3BP1, AGO2, PPIA, PPP1R15A, EIF3D, RPL22, RPN1, ATP5PO, ACTBL2, SNRPE, CPVL, NXF1, DPF2, COXFA4, RPS27, YBX3, BAG4, RPS5, SOX15, STK11, RPL35, RNH1, SNRPD2, KRT24

Column: srep27114-s5.xls-NEK8-symbol
Caption: Supplementary Table S4
Genes (432): LDHB, EPCAM, EEF1A1, TMED5, CALU, PRPF8, GANAB, KRT13, SLC25A6, SEC16A, RUVBL2, TOMM22, DDX5, PPP1CC, TRIP13, PTPN12, PYCR3, PKM, MTHFD1, AHNAK, CAPN2, PSMC1, TMX3, COPB2, UQCRQ, NUCLEOLIN, EHD4, ACADM, HADHA, EEF1B2, RPN2, HSPA4, HSPA1L, FASN, RPS27, HSPH1, FAT1, FUS, PSMD1, RPL22, EEF1A2, MGST3, POLDIP2, SERPINH1, LMNA, KRT5, TUBA4A, ATP5ME, DYNC1LI1, RBM39, ETFA, KRT16, ATP2C1, ACSL4, RPL23, LAMTOR1, XPOT, ATP5MG, ATP5F1B, AIMP2, COL3A1, UNC45A, TUBB4B, DHRS7B, TUBAL3, CCT8, DSP, FAT2, BAG2, SQOR, CTNNB1, MSH6, NDUFS3, NPEPPS, COX7A2, TXN, AGPAT5, SLC27A3, SDHA, STUB1, IGF2R, YWHAH, ERLIN2, MVP, MYO1A, KRT75, PFKM, UGGT1, DNAJB6, IRAK1, RPLP1, FKBP5, WDR19, CCT6A, SKIC8, ATP5PF, SSR4, ATP1A1, PSMD2, GSDMA, NDUFS1, TGM3, LMNB1, SUCLG2, CAD, RPL24, PARK7, PSMA2, RPLP0, TUFM, ATP4A, ANKS6, PSMC6, TAF15, PSMC4, DSG2, RPL23A, STOM, KRT14, NCLN, TMED10, DCP1A, ATP5MF, FLG2, SLC7A5, CDSN, BAG5, KRT3, ACLY, PPP2R2A, RPS2, PSMA6, RBFOX2, PRPS1L1, SLC1A5, TUBA4B, PRSS3, RPS10, CYC1, PSMB7, NDUFS7, RUVBL1, TTN, SLC25A13, PDXDC1, TNS4, P4HB, YME1L1, TUBB3, KRT7, ATP1A2, BSG, CDH1, TUBB2A, NTPCR, PSMD5, HSPA5, PRDX1, RPL19, YWHAE, PLCG2, MT-ND6, ABCF2, NEK8, HNRNPUL1, C1QBP, PABPC1, HSP90B1, FKBP4, TFG, SYNCRIP, DDB1, KRT6C, PRKDC, FLNA, ATP5F1A, YWHAQ, ATP2A1, RPL15, CDH3, GART, CTNNA1, MSH2, ARCN1, DDX39A, DNAJC13, TMEM33, COPA, HNRNPK, CCT5, DGKA, LGMN, DNAJC10, SDF2L1, PPP6R2, PGRMC2, WRNIP1, ACTA2, HSPB1, PSMC2, ARL1, RPL7A, RPL13, RAB32, DDX19B, SLC25A3, TUBB, SLC9A1, RPS16, PFKL, EEF1E1, GCN1, ATP5MK, SLC20A1, HSPA4L, ERBIN, HSPD1, G6PD, PC, SLC16A3, NDUFS2, SCRIB, DNAJA2, CANX, FKBP8, KRT76, ARF4, SDHB, TMEM165, KRT6A, DSC3, MAOA, CSNK1A1L, PPP6C, KARS1, RPS8, HNRNPAB, SLC25A4, PCNA, GFPT1, NME3, HK1, CCT7, KPNB1, CNNM4, SUGT1, TIMM21, TIMM50, KRT8, SLC16A1, ERLIN1, IARS1, SCAMP3, SFXN1, ALDH3A2, RPL31, CPVL, CCT2, EMD, TUBA1C, RPS3, PON2, TMCO1, CAND1, MT-CO2, HSP90AB1, DDOST, NDUFA11, DSG3, SLC25A22, NEK7, HSPA9, ANXA2, NDUFA5, ATP5PO, ATXN10, KRT71, RAB34, CACYBP, OPA1, HSP90AA1, DYNC1H1, HNRNPH1, STK40, UQCRC2, TAF9, TMED2, HNRNPF, SSR1, USP19, SNRPD3, AP3S1, RPL9, RPLP2, COPG1, KRT18, KIAA1217, STT3A, RCN2, FLOT2, ABCB10, RPS14, SLC25A11, AIFM1, PRPS2, QDPR, PUF60, P4HA2, LGALS3BP, ALB, RPN1, PDXK, ACP1, MICOS13, BAG3, LRRC7, DNAJB11, DENND5A, PYGB, ITGB4, DARS1, ACAT1, KRT86, SLC25A12, DLAT, SRPRB, CTPS1, FBXO3, PSMA7, DLD, NDUFS8, HSPA8, SKP1, YIPF5, DNAJA1, FAR1, ESYT2, ATP2A2, NPM1, NCSTN, ASPH, PRDX4, ACTB, KRT1, DSG1, RPS3A, EPRS1, RPS15A, PDHB, PLOD1, ACSL1, EGFR, ACSL5, HNRNPA2B1, SLC25A10, SCO2, PPP2CA, KRT80, IMMT, DCD, KRT2, KRT78, ANKS3, YWHAZ, PLOD3, DDX3X, DNAJA3, SMC4, PLEC, PLOD2, NUP93, PGRMC1, KRT24, PFDN2, CORO1B, PSMC5, NUDCD2, PPP6R3, TCP1, ACSL3, FLNB, COQ8A, POLR2B, PFKP, AFG3L2, UBXN8, YBX3, SSBP1, TUBB1, SLC25A1, TOMM40, GAPDH, YWHAG, DDX1, LRPPRC, SCD, LBR, RIC8A, SNRPB, SDF2, CAVIN1, ATP5F1C, SPTLC1, G3BP1, SLC25A5, HNRNPH3, VDAC2, RRBP1, COPB1, KRT6B, MCM7, P4HA1, MAP2K3, EEF1D, ACTBL2, PPP2R1A, RNH1, SKIC3, KRT9, TUBB6, JUP, HM13, CDC37, KRT10, ZNG1B, FARSA, PSMB5, CCT3, TUBA1A, RPL38, GSTP1, TGM1

Column: srep27114-s5.xls-CAV1-symbol
Caption: Supplementary Table S4
Genes (311): NPM1, TFG, RPL13A, KRT9, ARPC3, FN3KRP, SNRNP70, MYO1A, HNRNPD, SUN2, RPL30, ILF2, OGFOD2, KRT16, AP2A1, RPL6, DHCR24, CCT7, HSPB1, NCBP1, RACK1, RPLP0, SUB1, RPS21, ATP5MF, LBR, RPL36, SLC25A5, PRSS3, TRA2A, RPL12, MVP, PYM1, UBE2G2, SRSF10, TMEM147, NCBP2, HNRNPU, GSN, CAPRIN1, MBOAT7, SRSF1, MTDH, PKM, ASPH, SNRPB, LGALS3BP, HNRNPF, DNAJC10, HSPA5, RPN1, TUBB1, YBX1, DAZAP1, RPS15A, MYL9, HSPE1, SNRPD3, SNRPA, HNRNPA1, YWHAZ, KRT6B, SRSF11, RPS4X, TAF15, TUBA1C, RPL11, RUVBL2, RPS2, RPS9, HNRNPH1, LARP1, TRA2B, SLC7A5, KRT2, RPLP1, ACTB, RPS3A, PDIA3, DEK, SYNE2, RPL4, MOV10, ATP5F1B, SNRPD1, U2AF2, RPL3, FAM120A, KRT78, TUBA4A, RER1, RPL15, RPL8, KRT71, HNRNPR, SYNCRIP, RPLP2, MYO1B, SRRM2, TUBB, AP1B1, MATR3, TMEM43, STAU1, C1QBP, STRAP, KRT10, GRSF1, HSP90B1, SLC25A17, YBX3, EIF4A3, MYH9, C11orf58, ANXA2, PYGB, REEP4, TEP1, DERL1, STOML2, LSM12, H1-2, RPL7A, UPF1, DHX9, TNRC6B, DCD, DPF2, ERLIN1, SNRPG, LARP4, PHAX, PPIA, HSPA1L, HK1, MYH10, PDIA6, SSR1, MGST3, HSP90AB1, SLC16A1, RPL18, RPS15, NAGK, PABPC4, KRT75, EIF3A, CAVIN2, DHX36, SND1, SRSF5, SEC23A, ATXN2, MYO1C, RPS8, DDX6, SNRPD2, EIF3B, MRPL49, RPL19, TMEM33, RPL23, MYO1E, LDHA, PGAM5, KRT76, DHX30, EWSR1, LGALS1, CKAP4, SF3B1, PNPT1, DDX1, TXN, EIF2S1, RPS10, KRT5, RPL23A, NUCLEOLIN, ATP5F1C, VDAC1, RBMXL2, ZC3HAV1, RTRAF, YWHAG, KPNA4, PABPC1, RPS3, RPL9, XRCC6, HNRNPA2B1, ALB, ATP2A2, FLOT1, DDX3X, HSPA9, PRMT5, SSBP1, XRCC5, CIRBP, RPL14, RPS24, TOP1, CAVIN1, KRT1, HNRNPL, HNRNPA3, SEC24A, SRSF2, TRAPPC9, HNRNPDL, C1orf35, WDR82, RPN2, CPNE2, TUBB4B, RBM39, HSP90AA1, PHB1, SFPQ, SNRPF, VDAC2, AGO1, TRMT1L, SAFB2, NACA, ZRANB2, LUC7L3, RPS17, RTCB, ENDOD1, ENO1, HNRNPUL1, RPS23, RPS6, KARS1, TPM3, IMMT, RPL27, ERLIN2, DSP, RPL10A, MYO6, STOM, RPL24, LUC7L2, IGF2BP2, FLII, KIAA1217, DDX5, RPS7, SSB, HACD3, G3BP1, KRT13, RPL37A, GAPDH, KRT14, HNRNPK, JUP, PARP4, PHB2, XRN2, CORO1C, ABCF1, MYL12B, ILF3, HNRNPM, TSLIG3A, TIAL1, TTN, VCP, RPS14, CAV1, QDPR, RPS16, PURA, RPL13, ELAVL1, HNRNPH3, OGFR, PUF60, G3BP2, DDOST, NONO, RPS25, FAM91A1, SRRT, DDX17, TRMT6, H2BC21, AUP1, BAG4, FUS, RPL5, RPS5, HSPA8, ATAD3B, HSPH1, PDXK, SNRPE, RPS13, EIF3F, SRSF7, AGO2, PLOD1, IGF2BP3, KRT3, HNRNPAB, SMARCC2, SRPK1

Column: srep27114-s5.xls-RHOA-symbol
Caption: Supplementary Table S4
Genes (247): AP1B1, RHOQ, MTDH, RNMT, RPS6, SYNCRIP, KRT16, PRRC2C, G3BP2, RPL38, MYBBP1A, HNRNPA0, RTRAF, LRPPRC, GSTP1, RPS5, CAVIN2, XRN2, HNRNPR, EPRS1, HSPA5, BAG4, TPM3, XRCC6, RPL36, YWHAZ, SNRPD2, MOV10, HNRNPA1, SRSF1, STAU1, EWSR1, SRSF7, ACTA2, RPS2, KRT5, ACTN1, HSPB1, LDHA, RPL10L, PARP4, PRDX2, ENO1, RPS15A, EEF1A1, DDX17, RPL37A, HADHA, SNRPA, RPL4, G3BP1, RPS17, KRT10, DDX6, CDKN2AIP, ANXA2, DDX5, RPL30, HSP90B1, DAAM1, SNRPD1, UPF1, RHOA, AHCY, STRBP, SLC25A5, JUP, PDIA6, TTN, PURB, FAM120A, RBMS2, TUBA4A, PRSS3, RPS14, NMT1, MYL6B, PKM, RBMXL2, MATR3, SSR1, RPL14, LARP1, ENO2, ALDOA, SFN, ARHGEF2, QDPR, DHX9, RPS3, RRBP1, HNRNPAB, TUBB4B, NME1, IGF2BP2, ARHGDIA, RPLP2, TUBA1C, XRCC5, CPNE2, HSPA9, MYL9, RPS21, DHX30, TCP1, HNRNPA2B1, HSPA1L, DHX36, KRT14, ATP5F1A, AGO2, RHOB, ATXN2L, EIF2S1, ARHGDIB, LSM12, RUVBL1, SRSF10, DNAJC10, PTBP1, TRA2A, GART, HSP90AB1, C3, RPS3A, CORO1C, SNRPF, RPL3, KRT75, ATXN2, DDX1, RPS8, RPL19, HNRNPH3, DAZAP1, SNRPG, RPS10, RPL15, SRSF6, FXR1, RPL6, RPS24, MYO1E, AGO1, NUCLEOLIN, CAPRIN1, ELAVL1, TMOD3, TSLIG3A, STRAP, C1orf198, SNRNP70, RPLP1, FUS, LARP4, KIAA1217, CCT6A, LGALS1, TIAL1, LAMA3, RPS7, H2BC21, HNRNPM, MYL12B, RPS16, H1-2, HSPA8, PDS5A, C1QBP, RPS27, SNRPD3, RPL31, PFN1, NMT2, KRT2, YBX3, HNRNPH1, GAPDH, KRT9, MYO1B, CUL4B, RPL8, RPL9, PABPC1, DDB1, RAP1GDS1, NCBP1, YBX1, ILF3, PARP1, ARF4, ATP5F1B, ATP5F1C, HNRNPDL, RPL7A, RPL23, RPS4X, RPL24, RPS13, MYH10, LARP4B, HNRNPU, IGF2BP3, ILF2, NME3, TAF15, TNRC6B, TRA2B, HSP90AA1, HNRNPD, RPLP0, RTCB, DDX21, CCT2, NPM1, HNRNPA3, TUBB, DDX3X, LGALS3BP, NAP1L1, PABPC4, HNRNPC, TFG, IQGAP1, ACTB, KRT1, HSPE1, SRPK1, USP10, HNRNPK, GEMIN5, RPL27, HNRNPUL1, RPL27A, LAMB3, MYH9, MVP, TEP1, DSP, HSPD1, MYO1A, RPL10A, RPL13A, RPL5, PURA, HNRNPF, SNRPB
